Paper: PMC10564247
Source: Rummagene, which extracts columns of genes from supplementary tables. Genes are given as human symbols even where the study used another organism, and not in the table's order.

Column: hf-4-108.nxml--Gen
Caption: analyzed genes. Information on mutations as a result of this scoring is given in **Table 2**  Circadian gene mutation analysisCLOCKCRY1CRY2PER1PER2PER3NPAS2
Genes (7): CLOCK, CRY1, CRY2, NPAS2, PER1, PER2, PER3
